Paper: PMC6748831
Source: Rummagene, which extracts columns of genes from supplementary tables. Genes are given as human symbols even where the study used another organism, and not in the table's order.

Column: elife-47528-supp1.xlsx-Sheet1-Gene_names
Caption: Legend.Proteins Identified by MS/MS analysis and represented in Figure 5. Fold and Log Fold two represent fold change of BSLB coated with ICAM-1, UCHT1-Fab, CD40, ICOSL over BSLB coated with ICAM-1, CD40 and ICOSL. Colors represent proteins are found for particular pathways than is predicted by chance as determined by reactome pathway
Genes (128): ADAM10, AGFG1, AP2A1, AP2A2, AP2B1, AP2M1, AP2S1, APOA2, APOC1, APOH, ATP1A1, ATP1B3, BROX, BST2, CAPZB, CBLB, CD2, CD247, CD28, CD3D, CD3E, CD3G, CD40LG, CD44, CD47, CD48, CD5, CD53, CD6, CD81, CD82, CHMP4A, CHMP4B, CIB1, CLTC, CNN2, CRK, CRKL, CSK, CYRIB, DNM2, DPP4, EHD1, EPN1, EPS15, EPS15L1, EVI2A, EVL, FAS, FYB1, FYN, GGA3, GIMAP4, GIMAP5, GLIPR2, GLO1, GMFG, GNAI3, GNB1, GRAP2, GRAPL, GRB2, HCLS1, HGS, HLA-A, HLA-B, ICAM2, ICAM3, ICOS, IFITM2, IGSF8, INPP5D, IST1, ITGA4, ITGAL, ITGB1, ITGB2, ITGB7, ITSN2, LCK, LSP1, LY6E, MSN, MYADM, NCKAP1L, NCOR2, NECAP2, OTUB1, PDCD6, PDCD6IP, PICALM, PIK3CD, PIK3R1, PLCG1, PLSCR1, PRKCA, PTPN6, PTPRCAP, RAP1A, RCSD1, RHOH, RRAS2, SDCBP, SELL, SELPLG, SH2D1A, SH3KBP1, SIT1, SLAMF6, SLC2A3, SLC3A2, SLC44A2, STAM, STAM2, STMN2, TFG, TOM1, TRAT1, TSG101, TSPAN14, UBASH3A, UBE2V2, VAMP8, VPS28, VTA1, WAS, WASF2, ZAP70
